Gene lists read by software from the paper's tables and supplementary files (Rummagene). Names were converted to human gene symbols, whatever the organism studied; row order is not kept.

Genes (6): CDKN2A HTR3A HTR3D RIC3 HTR3E HTR3C
Column: zbc26956.nxml--Gene_primer
Caption: -D, -E, and -Ea subunit-encoding cDNAs from HTR3A, -B, -C, -D, -E, and -Ea (**Table 1**)  Primer sequences for expression analysis by reverse transcription-PCRHTR3AforrevHTR3CHTR3DHTR3ERIC3ARF

Paper: PMC2930695
